Source: Rummagene, which extracts columns of genes from supplementary tables. Genes are given as human symbols even where the study used another organism, and not in the table's order.

Genes (9): GPNMB, PPFIBP2, CDKN2B, NBL1, S100A4, RRAGD, SULF1, CD55, CDH6
Column: aging-03-672.nxml--Gene
Caption: that several genes involved in the modification of glycan are up-regulated with age (Table **IV**)  Genes involved in glycan modificationGLT8D2FUCA1FUCA2MAN1A1MAN2B2MANBANEU1HEXAHEXBGM2AARSBIDSSULF1

Genes (9): AVPI1, NEFM, STC1, ADAM19, RAC2, TGM2, KRT19, PDE1A, TPI1
Column: aging-03-672.nxml--Gene_1
Caption: that several genes involved in the modification of glycan are up-regulated with age (Table **IV**)  Genes involved in glycan modificationGLT8D2FUCA1FUCA2MAN1A1MAN2B2MANBANEU1HEXAHEXBGM2AARSBIDSSULF1

Genes (13): HEXB, NEU1, MANBA, FUCA2, GLT8D2, HEXA, SULF1, FUCA1, IDS, MAN2B2, ARSB, MAN1A1, GM2A
Column: aging-03-672.nxml--Gene_symbol
Caption: that several genes involved in the modification of glycan are up-regulated with age (Table **IV**)  Genes involved in glycan modificationGLT8D2FUCA1FUCA2MAN1A1MAN2B2MANBANEU1HEXAHEXBGM2AARSBIDSSULF1

Genes (18): TGM2, GPNMB, RRAGD, TPI1, STC1, NEFM, GAPDH, NBL1, PPFIBP2, CDKN2B, S100A4, RAC2, CD55, CDH6, SULF1, ADAM19, AVPI1, PDE1A
Column: aging-03-672-s001.docx-0-Table_SIV_Primers_and_probes_used_in_RT-qPCR_validation_assay
Caption: described elsewhere [8]. The probes and primers used in RT-qPCR are as listed in **Supplemental Table SIV**  The Supplemental Information is found in Full Text version of this manuscript

Paper: PMC3181167
